Paper: PMC3335296
Gene lists read by software from the paper's tables and supplementary files (Rummagene). Names were converted to human gene symbols, whatever the organism studied; row order is not kept.

Column: v1.xml-Table_1-Locus
Genes (55): ABCC4, AK3, AKAP10, ANKDD1A, ANKMY1, ARHGEF3, ARVCF, BAK1, BRD3, BRF1, CABLES1, CARMIL1, CBL, CD226, CDKN2A, CFAP251, DNM3, DOCK8, EHD3, EXOC3L2, EXOC3L4, F2R, FAR2, FEN1, GCKR, GP1BA, GRTP1, HLA-B, HLA-DOA, HSD17B13, IRF1, ITPK1, JMJD1C, KALRN, KIAA0232, KIF1B, MEF2C, MFN2, PDIA5, PLEC, RAD51B, RCL1, RCOR1, RNF145, SATB1, SH2B3, SIRPA, SYN2, TAOK1, THADA, TMCC2, TPM1, TPM4, WASL, ZFPM2
